Paper: PMC12818652
Source: Rummagene, which extracts columns of genes from supplementary tables. Genes are given as human symbols even where the study used another organism, and not in the table's order.

Column: pone.0332294.s009.xlsx-corr-Unnamed_0
Genes (68): REST, NOVA1, SMNDC1, ZBTB7A, RBMXL1, RBM47, SRRM4, CELF4, MBNL2, PUF60, RBM7, RBFOX1, NOVA2, RBM25, SRSF2, SAP18, CELF1, RBM5, THUMPD2, NSRP1, FXR1, MYOD1, RBMX, SMU1, KHDRBS3, RNPS1, HNRNPU, DDX5, FMR1, SF3A1, EIF4A3, RBM4, HNRNPA1, CELF6, RBPMS2, WTAP, SRSF8, FXR2, SRSF12, MAGOH, KHDRBS1, RBM20, MBNL1, RBMY1A1, DDX17, TRA2B, RBM11, DYRK1A, CELF5, RBM24, RBM8A, CELF3, PTBP1, TIA1, RBPMS, KHDRBS2, CELF2, ARB2A, YTHDC1, ARGLU1, RBM15, SMN2, THRAP3, RBFOX3, SRSF6, HNRNPL, RBM15B, RBFOX2

Column: pone.0332294.s009.xlsx-Mouse_experiments-Unnamed_0
Genes (10): NOVA2, RBFOX1, KHDRBS3, CELF6, CELF5, RBFOX3, CELF4, RBM11, CELF2, DYRK1A
